Paper: PMC5908809 (part 2 of 2)
Source: Rummagene, which extracts columns of genes from supplementary tables. Genes are given as human symbols even where the study used another organism, and not in the table's order.

Column: 41467_2018_3987_MOESM6_ESM.xlsx-NKTCL_L12-Gene
Caption: four T-cell prolymphocytic leukemia (T-PLL) patients using identical methods (Supplementary Fig. 1, Supplementary Data **3**)  Supplementary Data 3
Genes (65): ABCF1, AGAP9, AGTR2, AHI1, ALDH1A2, ANKRD36, ASXL3, BMPER, CCR8, CDK12, CIITA, CLCC1, COQ6, CYP27A1, DCAF7, DENND5A, DIP2A, DMBT1, ERBB3, FAM135A, FAT2, GALNT13, HGF, HNRNPUL1, HRNR, HSP90B1, IMPG2, IRS4, KCTD9, LARGE1, MASP1, MATN2, MCTP1, MDM4, MGAT4D, MUC12, MUC3A, MUC4, MUCL3, NBPF15, NHSL1, NRXN1, OR11H2, OR6P1, OTOP3, PCDHB13, PCLO, PHKA1, PLIN4, PLS3, POTEJ, PRKD1, PSMD2, PTPRT, SLC38A12, SLC7A13, SPATA31H1, SPDYE1, TDG, TENM2, TIE1, TLE3, TRIM71, WDR11, ZNF599

Column: 41467_2018_3987_MOESM6_ESM.xlsx-NKTCL_L13-Gene
Caption: four T-cell prolymphocytic leukemia (T-PLL) patients using identical methods (Supplementary Fig. 1, Supplementary Data **3**)  Supplementary Data 3
Genes (92): ABCA8, ADAM18, ADAM32, AGAP6, ARHGAP21, ASXL3, ATP1A1, ATRNL1, AVIL, BAZ1B, BMP10, C14orf39, CACNB3, CAMTA1, CEMIP, COL4A1, CSGALNACT2, CSTA, CSTF2T, CYB5A, DDX3X, DSN1, EIF4A1, ERC2, EYS, FAT4, FGG, FLG, FRY, GABRA6, GBF1, GOLGA6L10, GPR158, GSAP, HROB, KCND2, KRT18, LCORL, LRRC4C, LUZP1, MAEL, MDGA1, MEIS1, MUC12, MUC4, MYO9A, NBPF12, NBPF9, NEB, NEK5, NLRP14, OLFM4, OR13F1, OR1M1, OR4K15, PKD2L1, POTEH, POTEM, PPP2R2B, PPP2R3A, PRKRA, PTPRR, RAD54L, RASAL2, RNF214, RNF217, SCAF8, SCAND3, SCGN, SERTAD4, SLC26A6, SMARCD2, SMPD1, SNX14, SORBS2, SPATA4, SPESP1, SPRED1, SYNE2, TANC1, TAS2R43, TDRD5, TGOLN2, TIAM1, TUBB8, UBE3D, WDFY3, ZNF227, ZNF280C, ZNF479, ZNF793, ZNF814

Column: 41467_2018_3987_MOESM6_ESM.xlsx-NKTCL_L14-Gene
Caption: four T-cell prolymphocytic leukemia (T-PLL) patients using identical methods (Supplementary Fig. 1, Supplementary Data **3**)  Supplementary Data 3
Genes (103): ACAD10, AGTRAP, AHNAK2, CAP1, CDC42EP1, CEP162, CFAP251, CHPF2, CHST15, CLIP4, CNTNAP5, CTAG2, DCTN1, DDX55, DISP3, DLEC1, DYSF, FAM193A, FAT3, FBXW10, FKBP15, FLG, FLG2, FLI1, FSTL4, FZD10, GALNT17, GALNTL5, GCFC2, GPLD1, GSTA2, HAND1, HCAR2, HR, IFITM3, IL3, IQGAP2, LAMA1, LARP1, LRIG3, LYVE1, MEF2A, MFAP3, MON1B, MSN, MTA2, MTFP1, MTUS1, MUC4, MUC5B, NBPF1, NBPF11, NBPF12, NBPF15, NBPF8, NCOA4, NDUFS1, NDUFV1, NHLH1, NISCH, NLGN4X, NMI, NOMO1, NPHS1, NR1I3, OR6Q1, PABPC3, PAPPA2, PATL1, PCDH10, PCDH15, PCDHA10, PCDHA2, PHF23, PRAMEF4, PRAMEF6, PRB2, PROX1, RBM4B, RERE, RMND1, RNF20, ROCK1, RPTN, SACM1L, SCN2A, SEC61A2, SMAD5, SPATA31C1, SPEG, SPINK5, SSTR2, SUPT7L, TERB1, TMCC1, TMEM63A, TNIP1, TSHZ3, USP34, USP37, WASHC1, ZFP2, ZNG1E

Column: 41467_2018_3987_MOESM6_ESM.xlsx-NKTCL_L15-Gene
Caption: four T-cell prolymphocytic leukemia (T-PLL) patients using identical methods (Supplementary Fig. 1, Supplementary Data **3**)  Supplementary Data 3
Genes (113): ABCB4, ADGRL2, ADNP2, ADPGK, AGTPBP1, ALDH3B1, APBA1, APBB2, AREG, ARHGAP10, ARID1A, ASIP, ATRX, CALCRL, CAMSAP1, CAPN5, CCDC80, CD163L1, CDC42BPB, CHST2, CIROZ, CNTN6, COL12A1, COPB1, CSTA, CTNND2, CYFIP1, CYP2D6, DBR1, DDX18, DDX3X, DEUP1, DROSHA, FLNA, GARIN4, GRB14, GRIA2, GRIP1, GRM1, HCFC1, IFNAR2, IGBP1, IGFL3, IYD, KCNH5, KCNJ3, KDM2A, KMT2D, KRT19, KRTAP10-7, LAMA3, LCN12, LRIG3, LRRC8C, LTBR, METTL23, MROH2A, MSH5, MUC2, NAP1L5, NAPRT, NELFE, NRG1, NUP210L, OR6C76, PABPC3, PANX2, PCDH10, PDGFRL, PHOX2B, PLXNB1, POLQ, PRB2, PTCD3, PTPN13, PTPRM, RAB11FIP5, RAB3IL1, RAI14, RASAL2, RGS7BP, RHBDL1, ROBO1, RUBCN, SBF2, SHANK3, SLC6A9, SLC8A1, SMC1A, SNAPC4, SNRNP200, SOX6, SRRT, STPG1, TAAR6, TCHH, TECRL, TESK1, TNFSF9, TOPORS, TP53INP1, TRIOBP, TSHZ3, TSPYL1, TTC28, VILL, WASHC5, WWC2, ZBTB21, ZCWPW1, ZNF318, ZNF428, ZNF469

Column: 41467_2018_3987_MOESM6_ESM.xlsx-NKTCL_L16-Gene
Caption: four T-cell prolymphocytic leukemia (T-PLL) patients using identical methods (Supplementary Fig. 1, Supplementary Data **3**)  Supplementary Data 3
Genes (146): ACSM5, ADAMTS20, AGAP4, AK2, AOC3, APOOL, ARHGEF38, BCL6, BCL9, BHMT2, BMPR1A, C12orf43, C8A, CDHR1, CFAP43, COL4A1, COMP, CSNK1A1L, CSTF1, CTNND2, CYP39A1, DACT2, DAND5, DBR1, DNAH11, DRG1, DYNC2H1, EBF1, EED, EFCAB5, EHMT2, EPHA7, FAT3, FKBP10, FSTL5, GBE1, GNA12, GNAZ, GOLGA6L9, GPX1, GTPBP1, HKDC1, HNRNPUL1, HRNR, KANSL1, KCNJ10, KCNMB2, KIF13A, KLHL4, KRT32, KRT8, KRTAP1-1, KRTAP9-4, L3MBTL2, LARGE1, LMAN1, LPCAT1, LRIG3, LRP2, LRRC8B, MAGEC1, MAU2, MLEC, MPO, MTCH2, MTOR, MUC21, MUC4, MYADM, NAT10, NAV3, NBPF3, NCOA6, NFATC4, NFS1, NPIPB6, NPR1, NR1I3, NRXN3, NSUN7, ODAM, OR5B2, OR5H14, P4HA2, PASK, PCDH15, PCGF6, PEG3, PKD1L2, PLXNC1, POTEB3, POTEG, PRAMEF15, PRB2, PRDM11, RAB11FIP4, RABGAP1L, RASGRP1, RHPN1, RIMS1, RIPOR1, ROM1, RORC, RP1L1, RPRD2, RSPO3, SAXO1, SCAF11, SCN8A, SEC22C, SEC61A2, SHCBP1, SHTN1, SIN3A, SLC24A1, SLC8A1, SLC9B1, SPATA21, SPATA31A6, SPTY2D1, STARD5, STAT5B, SVEP1, TAC4, TBC1D32, TBX3, TEX14, THAP7, THSD7A, TMC1, TP53, TRIT1, TTLL4, TUBA3D, UBR4, VARS2, WWP1, XYLT1, YEATS2, ZAN, ZC3H12B, ZFHX3, ZNF43, ZNF846, ZNF85, ZNF99

Column: 41467_2018_3987_MOESM6_ESM.xlsx-NKTCL_L17-Gene
Caption: four T-cell prolymphocytic leukemia (T-PLL) patients using identical methods (Supplementary Fig. 1, Supplementary Data **3**)  Supplementary Data 3
Genes (118): ABCC9, ACTN3, ADAMTS14, AGO1, AKR1B10, ANAPC5, APLP2, ARSK, ASB15, ASCC3, BPTF, BRINP1, CACNA2D3, CADPS, CAPN12, CBFA2T2, CCDC74A, CCDC80, CDK19, CHD9, CLMP, CMKLR2, CPS1, CSMD1, CSTA, CTNND1, CYLC1, DBR1, DHX38, DNAH17, DOCK4, EFHD1, EGR2, EIF4G1, EPHB1, EXOSC9, FASTKD5, FAU, FGD5, FRY, GAB3, GMNC, GPR37L1, IQCN, ITGAL, JAG2, KCTD6, KIR3DL2, KLHL27, KRT73, KRTAP1-3, KRTAP20-2, LEMD2, LRP1, LRRC66, LRRFIP1, LRRN1, MAPK1, MID2, MOB2, MSI2, MSN, MUC12, MUC22, MUC3A, MUCL3, MYH10, MYH3, MYO16, NBEAL2, NDUFA10, NFE2, NFKB1, NOX4, NTRK1, NUP35, OASL, PCDH10, PLCG1, PPP1CC, PPP1R3C, PROM1, PTDSS2, PTPN13, RELN, RRP1B, RYR3, SHC4, SIGLEC7, SLC2A11, SLC47A2, SLC5A10, SLC7A13, SMOX, SNRPD1, SPEN, STIM2, SUGP1, SYNE1, TCHHL1, TGM7, THUMPD3, TONSL, TPCN1, TRIM42, TRIOBP, TRPM8, TTN, TXNDC2, USP24, VPS13D, WDFY3, ZC3H6, ZFC3H1, ZNF17, ZNF711, ZNF841, ZSWIM9

Column: 41467_2018_3987_MOESM6_ESM.xlsx-NKTCL_L18-Gene
Caption: four T-cell prolymphocytic leukemia (T-PLL) patients using identical methods (Supplementary Fig. 1, Supplementary Data **3**)  Supplementary Data 3
Genes (99): ADH1B, AGAP9, AKAP12, ARAP3, ARHGAP29, ATP6V0A2, BMP4, C5orf34, CAMKK2, CCDC172, CCDC88C, CDH12, CHPF2, CLCN6, CMYA5, CNTLN, CSMD1, CUX2, DHX58, DNAH5, DOCK3, EIF4G1, FAM135B, FAT1, FGF12, FICD, FKBP15, FLRT2, GDF5, GFRA1, HSPA6, IFFO1, IQCN, KDM5A, KIF12, L3MBTL4, LILRB3, LRRC7, LRRFIP1, MBD1, MCM7, MDC1, MLLT10, MROH9, MSN, MTF1, MUC22, MUC3A, MUCL3, MYBBP1A, MYT1, OBSCN, OR6C3, OR8K1, PCDH11Y, PCDH8, PCDH9, PDE7B, PDYN, PDZRN4, PLA2G4F, PLEKHA7, PMS2, PNKD, PRDM1, PTPRF, RASGRF2, RBM6, RYR2, SALL2, SDE2, SETD1A, SFTPA2, SLC40A1, SLC68A1, SLC6A14, SOX3, SRRM5, STARD9, STAT3, TAS2R46, TBC1D2B, TENM2, TEX9, TFAP2B, TIE1, TMEM72, TP53, TRPM3, TSPOAP1, UBD, USP19, USP22, USP29, ZNF189, ZNF483, ZNF534, ZNF844, ZSCAN5B

Column: 41467_2018_3987_MOESM6_ESM.xlsx-NKTCL_L19-Gene
Caption: four T-cell prolymphocytic leukemia (T-PLL) patients using identical methods (Supplementary Fig. 1, Supplementary Data **3**)  Supplementary Data 3
Genes (88): ACAN, ACVRL1, AHNAK, ARID1A, ARID2, ASPNAT, BTLA, CCDC85A, CCDC91, CCS, CDH15, CDHR1, CEACAM1, CEP170, CPT2, CSMD1, CWF19L2, CYSLTR1, DHX34, DHX8, DLC1, DNM1, DROSHA, ENC1, ERCC6, ESF1, FAM120B, FANCA, FGF10, FGFR1, FREM3, GCNT1, GLB1, HDAC4, HLA-A, HMGCR, HS6ST1, HSF5, HTR1A, HTR6, IGFN1, KCND2, LMO1, LRRC7, MACO1, MAGEL2, MCCC1, MDC1, MED1, MLIP, MRGPRD, MUC21, MUC3A, MUC4, MUCL3, MYCT1, MYH1, NBR1, NUDT17, NUP205, OBP2B, OR4F6, OR51E2, PCDH15, PDCL2, PIGA, PKHD1L1, PLCG1, PPP1R9A, PRX, RFWD3, RGS12, RNF213, ROBO2, SACK1B, SERPINB5, SLC13A3, SLC23A3, STAT3, TMC3, TMEM198, TMEM205, TMEM94, TRIOBP, TXNDC2, VN1R4, ZNF200, ZNF524

Column: 41467_2018_3987_MOESM6_ESM.xlsx-NKTCL_L20-Gene
Caption: four T-cell prolymphocytic leukemia (T-PLL) patients using identical methods (Supplementary Fig. 1, Supplementary Data **3**)  Supplementary Data 3
Genes (87): ALPP, APC, ARHGAP24, ARHGAP40, ARHGEF10, ARHGEF28, CASC3, CNPY2, CPAP, CTDP1, CYP2A13, DCHS1, DDX27, DLL1, DOP1B, DRD3, ERCC6, ETAA1, EXOSC7, FBF1, FBXL7, FOXRED2, GABRR1, GCN1, GPR149, HNRNPD, HNRNPLL, HRNR, HTR2B, IDS, IFNGR1, IL6R, KATNIP, KAZN, KCNH6, KRTAP4-7, LAMB1, LRTM3, MAPK7, MDC1, MROH8, MYLK2, MYO1H, NAV3, NDN, OR5K1, PALS1, PCDH9, PCNX1, PDZRN4, PKDREJ, PKP4, PLAG1, PLCH2, PLIN4, POLR1A, PTPRZ1, RAB19, RAI1, RPTN, RTL1, SAFB2, SAR1B, SIRT7, SLC12A1, SLITRK3, SMYD2, SNTG1, SOCS7, SPATA31C1, SPECC1, SPMIP5, STK10, SUV39H1, SYNE1, TCF4, TESK2, THSD7A, TLN2, TNFSF9, TRIO, TRIOBP, TTN, UGT2B10, ZAN, ZFHX3, ZNF571

Column: 41467_2018_3987_MOESM6_ESM.xlsx-NKTCL_L21-Gene
Caption: four T-cell prolymphocytic leukemia (T-PLL) patients using identical methods (Supplementary Fig. 1, Supplementary Data **3**)  Supplementary Data 3
Genes (81): ABCF2, ASTN1, AXIN2, B4GALT3, CCKBR, CFAP99, CNNM4, CPS1, CREB3L4, CRISPLD2, CSF1R, CYP2C9, DENND2B, DNAJA4, DOK7, DRGX, DSCAM, E2F7, ERCC6, EYS, FADS3, GANAB, HACD1, HHIP, HLA-DQA2, HNRNPA0, HRNR, IL23R, INO80D, INPP5J, JAK2, KIF7, LPIN3, LRP1B, LTBP4, ME3, MLXIP, MOB1B, MUC16, MUC17, MUC6, NBPF1, NCAN, NCK1, NLGN4X, NME6, OAS1, PANK2, PBX2, PCDHGA7, PIAS2, PLIN3, PSMB10, PTPRM, RIPOR3, RNF123, RNF133, RXFP3, SARDH, SERINC2, SETMAR, SF3A3, SLC37A3, SMPD2, SP140L, SPHKAP, STXBP5, TCN1, TESPA1, TMEM225, TMEM270, UGT1A5, UNKL, USP51, VEGFC, VWA5B2, WDR87, YTHDF3, ZNF107, ZNF729, ZNF830

Column: 41467_2018_3987_MOESM6_ESM.xlsx-NKTCL_22-Gene
Caption: four T-cell prolymphocytic leukemia (T-PLL) patients using identical methods (Supplementary Fig. 1, Supplementary Data **3**)  Supplementary Data 3
Genes (87): ABI3BP, ADAMTS15, ADCY2, ADGRV1, AMOTL1, ANK3, ANKRD13B, BCL9, CDC25B, CDCP1, CHADL, CHST8, CMKLR2, COL18A1, COL6A6, CRISPLD1, CSMD1, CSRNP3, DNAH8, EFR3A, EIF2B5, EMILIN2, EMSY, FGD6, FIP1L1, FLG, FOXG1, GBA3, GDF10, GRHL3, H2AC1, IGSF11, IL10RA, IP6K1, ISL2, JCAD, KLB, KMT2D, KRT37, LCMT2, LRP1B, MAP2K1, MIPOL1, MMP16, MUC17, MUC22, NLRP1, NXPE1, OPRK1, OR2H1, OR2T29, OR2T5, OR4K2, OR8H1, PCDHB1, PDILT, PHF20, PITPNM3, PRB2, PRRC2B, RASSF6, RBP2, RELN, RERE, RGL3, RP1L1, SLC9A3, SORT1, SPEN, SRPRA, SRRM5, STAT3, SUCO, TAF2, TDO2, TECTB, TMPRSS3, TNFSF9, TRIOBP, TSPYL1, TTN, TUT1, VWF, WDFY4, WNK1, ZFP28, ZNF451

Column: 41467_2018_3987_MOESM6_ESM.xlsx-NKTCL_L23-Gene
Caption: four T-cell prolymphocytic leukemia (T-PLL) patients using identical methods (Supplementary Fig. 1, Supplementary Data **3**)  Supplementary Data 3
Genes (51): ABI3BP, ARHGEF26, B4GALNT2, B4GALNT3, CACNA1G, CAND1, CARMIL3, CCT3, CDH12, CELF6, CEP295, CERT1, CHL1, CSH2, CYP1A1, DCHS2, DPYSL5, FLRT3, HSPG2, IGFN1, IQGAP3, ITPKC, KIAA1217, LRP5, LRRK2, MARCO, MUC17, MUC22, MUC5AC, MUCL3, NR2C2, PAFAH1B2, PLD5, PSMG4, PTPN2, SACK1C, SAP130, SCAND3, SEMA3C, SI, SLIT2, SLITRK3, SRP54, TENM4, TNS1, TPRX1, TRIOBP, TTC7B, ZAN, ZNF282, ZNF479

Column: 41467_2018_3987_MOESM6_ESM.xlsx-NKTCL_L24-Gene
Caption: four T-cell prolymphocytic leukemia (T-PLL) patients using identical methods (Supplementary Fig. 1, Supplementary Data **3**)  Supplementary Data 3
Genes (47): ABCA4, ARHGAP22, ARHGAP40, ARHGEF26, ATP2C2, BICD2, CPAP, CYFIP2, EIF4A1, ERICH6B, FHOD3, GMEB2, KCNV2, KMT2C, LDHC, LILRB4, LIMA1, LRP1B, MAGEC1, MALRD1, MED23, MMAA, MUC17, MUC20, MUC3A, OTOF, PGBD1, PNMA8B, PTH2, QRICH2, RASAL1, RER1, RPTN, SENP1, SPATA31H1, SRCAP, SREBF1, SRRM5, TCN1, TRIOBP, TXNDC2, VPS13C, ZFP64, ZNF195, ZNF536, ZNF75D, ZNF91

Column: 41467_2018_3987_MOESM6_ESM.xlsx-NKTCL_L25-Gene
Caption: four T-cell prolymphocytic leukemia (T-PLL) patients using identical methods (Supplementary Fig. 1, Supplementary Data **3**)  Supplementary Data 3
Genes (85): AARS1, ABCA3, ACACB, AFM, AMACR, ANKRD23, ATN1, ATP7A, BMP3, BTNL2, C1orf167, CDC42BPA, CFAP70, COL5A3, COLEC10, CUL9, DNAH9, DOCK3, DOCK4, DSCAML1, DTX3L, ELAVL2, EPN2, ERCC6, FAM47C, FOXG1, FSD2, GPR37L1, H1-1, HSPA6, HYOU1, IQCN, ISM1, KCNA10, KLHL36, KLHL4, KRT37, LIPE, LRRC4, MAP3K5, MAP3K9, MINAR2, MRPS11, MTA2, MUC2, MUC20, MUCL3, MYH10, NCALD, NCAPD2, NRSN1, OR13C2, PAPPA2, PCDH15, PIK3C3, PLOD3, POTEB3, PPARGC1B, PRKRA, PSMB10, PTBP1, QPRT, RAPH1, RGS12, SCYL1, SELPLG, SERPINB5, SLC13A5, SLC25A13, SMCHD1, TARP, TBC1D8B, TGM6, TRIOBP, TTN, TUBA3D, TUT7, TYW1, ZAN, ZFHX3, ZNF169, ZNF217, ZNF460, ZNF648, ZNF71

Column: 41467_2018_3987_MOESM5_ESM.xlsx-ANKL1-Gene
Caption: the molecular pathogenesis of ANKL (Supplementary Fig. 1, Supplementary Table 1, Supplementary Data 1, **2**)  Supplementary Data 2
Genes (42): ABRACL, AIF1, AK2, ARSF, COL18A1, CUL4B, DSPP, FAS, FLRT2, FSIP2, GLI2, GPR75, HSPA6, HTR2C, IDH3B, INA, INPP5D, KMT2D, KRTAP4-9, KRTAP5-3, MIPEP, MUC21, MUC22, MUC4, PCDH15, QRICH2, RBM24, RFC4, RPTN, RRP7A, SCN3A, SLC2A2, SLC2A5, SLC34A2, SMARCA4, THAP11, TM9SF4, TNS3, TRPC6, TRPM4, USP24, ZDHHC9

Column: 41467_2018_3987_MOESM5_ESM.xlsx-ANKL2-Ref
Caption: the molecular pathogenesis of ANKL (Supplementary Fig. 1, Supplementary Table 1, Supplementary Data 1, **2**)  Supplementary Data 2
Genes (8): AGA, ASAH1, FLVCR2, GCA, GGCT, QPCT, SFXN1, TBXT

Column: 41467_2018_3987_MOESM5_ESM.xlsx-ANKL2-Gene
Caption: the molecular pathogenesis of ANKL (Supplementary Fig. 1, Supplementary Table 1, Supplementary Data 1, **2**)  Supplementary Data 2
Genes (48): AGO2, ALS2, ANGPT1, ATXN10, CD5L, CFAP73, CLGN, DAAM2, DZIP1, EGR2, EIF4E1B, GOLGA2, HIVEP3, HRNR, IFT81, ITGA7, LARS2, LRP10, LRRIQ1, MUC12, MUC16, MUC22, MUC4, MUC5AC, MYH9, MYRIP, NAPSA, NDST4, NR5A2, PABPC4, PARD3, PIEZO1, PPP3R2, R3HDML, RHCE, RNF183, RP1L1, SELPLG, SETD2, SLC35F4, SPEG, TCERG1L, TENT4A, TMEM132A, TMEM68, TSPOAP1, UBN1, ZFC3H1

Column: 41467_2018_3987_MOESM5_ESM.xlsx-ANKL3-Gene
Caption: the molecular pathogenesis of ANKL (Supplementary Fig. 1, Supplementary Table 1, Supplementary Data 1, **2**)  Supplementary Data 2
Genes (171): ACE2, ADAM17, ADAM2, AGRP, AGT, ANKRD46, AOC1, ARHGAP4, ASMT, ATG13, ATP11B, AUP1, BPNT2, CACNB2, CAPRIN2, CATSPERG, CBX2, CCDC148, CCDC68, CCDC8, CCNA2, CCZ1, CD40, CD99L2, CDA, CDC42EP4, CDKL4, CEBPA, CFAP210, CHCHD6, CHD7, CKAP2L, COBL, COL12A1, COL1A1, CRB2, CXXC5, DHX34, DSEL, DSP, EIF4ENIF1, EPPK1, ERV3-1, EVC2, EWSR1, FAM117B, FECH, FMR1, FSIP2, GABRR3, GFRA4, GOLGA6L10, GOLGA6L6, GPBP1L1, GRID2, GTF3C1, HECTD2, HGF, HRNR, HSPA5, HYCC1, IGDCC4, ILDR1, INSR, JAML, KCNK18, KMO, KNL1, KPRP, KRTAP1-1, KRTAP10-4, LHX5, LIMD1, LRIT2, LTB, LTBP3, MAMDC4, MASTL, MATN4, MED23, MIER3, MSH6, MTHFR, MUC12, MUC4, MUC5AC, MUC6, NBPF9, NCKIPSD, NDUFS7, NEB, NEDD4L, NELFCD, NLK, NRAS, NUGGC, OR10W1, OR5M8, OR9G4, OXR1, PAPPA2, PCDH10, PCDHB7, PCLO, PDCD11, PDZD2, PEPD, PGCKA1, PHLPP1, PITRM1, PLCH1, PLEKHG4B, PLEKHO1, PMPCA, POLE, POU2AF3, PPP6C, PRG4, PRICKLE2, QRFPR, R3HDM2, RAPGEF1, RGS13, RNF111, ROR2, RRP8, RSF1, SCNN1D, SELENOK, SEMA3E, SENP5, SERPINB3, SGK2, SIPA1L3, SLC2A5, SLC71A2, SMAD2, SNAP47, SNX24, SPATA31A1, SPATA31A6, SYNE1, SYNE2, TBCEL, TECPR2, TERT, TGFB1, TLR6, TMEM94, TNFRSF10A, TOGARAM1, TP53, TP53AIP1, TRIM51, TRPM1, TSPAN32, TUBAL3, UBE4B, UNC13C, USH2A, USPL1, VAV2, VNN1, VWA3B, WDFY4, WFS1, YAE1, ZEB1, ZNF112, ZNF516, ZNF865

Column: 41467_2018_3987_MOESM5_ESM.xlsx-ANKL4-Gene
Caption: the molecular pathogenesis of ANKL (Supplementary Fig. 1, Supplementary Table 1, Supplementary Data 1, **2**)  Supplementary Data 2
Genes (141): ACAN, ACYP1, ADAM2, ADAM23, ADAMTS19, ADGRL2, ANK3, ASXL2, ATP2B1, ATP4A, ATP9A, BHMT2, BRD9, BTBD7, C1orf167, CCNK, CD1E, CDC42BPA, CEACAM20, CHD3, CHGB, CLIP2, CMYA5, COG5, CSF1R, CUL4B, CYP7A1, DDX11, DDX3X, DNAJA1, EP400, FEZ1, FGF2, FIBIN, FILIP1L, FOXP2, GABRA6, GNAI2, GOLGA2, GOLGA6A, GOLGA6L4, GPR150, GRB14, GRK3, HOMEZ, HOOK1, HYAL1, IGFN1, IGSF3, IL16, IL1RN, INA, KAT6A, KCND2, KCNS3, KIF21B, KLHL11, KLKB1, KRT81, KRT86, LAMB3, LINGO1, LIPI, LRP1B, LRRC37A3, LRRK2, LRTM3, LTN1, LYST, MAGEL2, MANBAL, MDFI, MDGA2, MUC12, MUC16, MUC19, MUC4, MUC5B, MYH14, NBPF8, NEGR1, NEUROD6, NF1, NFAT5, NHLRC2, NNT, NRP2, OR10A2, OR11H1, OR11H6, OR5D18, PDE1C, PITPNC1, PKN1, PNPLA1, POLR3GL, PRLR, PRR29, PTPRK, PUM2, PUS1, RAD54L2, RAPGEF2, RBM15B, RBMX, RPS7, RRAGC, RSPO2, RYR2, SLC9A5, SMARCC2, SNTB1, SRPK2, STAT3, SYNPO2, TAF7, TCF20, TCHH, TENM4, TEX2, TFR2, THBS2, THSD7A, TLN1, TLR2, TMEM63A, TNNI3, TRIM49, TRIO, TSPAN4, U2AF2, UNC5B, UPK3A, VPS33B, ZBTB4, ZC3H13, ZMYM5, ZNF214, ZNF251, ZNF423, ZNF799

Column: 41467_2018_3987_MOESM5_ESM.xlsx-ANKL5-Gene
Caption: the molecular pathogenesis of ANKL (Supplementary Fig. 1, Supplementary Table 1, Supplementary Data 1, **2**)  Supplementary Data 2
Genes (52): ABCA12, ABCA13, ALDH1L2, BCAR3, BMP2K, CACNA1C, CATSPERT, CCDC80, CFTR, COL5A3, COL6A3, CRTAC1, DDX3X, DTNB, DVL3, ELP4, EXD1, FBXO45, FKTN, FOXC1, GINS3, GIPC1, GPR33, IL37, LMTK3, MTRFR, MUC22, MYEOV, MYH1, MYH8, NBEA, NFKB1, NKX2-8, PLA2G2A, POLR1A, PPARGC1B, PRKD1, PTPRT, RARG, RC3H1, RHBDL3, RNASEH1, SIKE1, SOX6, TAS1R1, TERT, TMEM151B, TPTE, TWIST1, ZNF385C, ZNF608, ZNF804A

Column: 41467_2018_3987_MOESM5_ESM.xlsx-ANKL6-Gene
Caption: the molecular pathogenesis of ANKL (Supplementary Fig. 1, Supplementary Table 1, Supplementary Data 1, **2**)  Supplementary Data 2
Genes (33): ADAM2, ADAMTS16, ATP9B, BEAN1, BSCL2, CATSPERG, CCN5, CCNB2, CDKN1C, CFAP70, DACT2, DCBLD1, DCUN1D2, FIGN, FOXD1, HAGH, HLTF, IQCH, LAMA2, MAGI3, MYH2, MYO15A, NCOA6, NEK5, ODAD1, PDE1A, POMT2, PTPN23, RRAS, TNRC6A, TXNDC17, UPK3A, VEZF1

Column: 41467_2018_3987_MOESM5_ESM.xlsx-ANKL7-Gene
Caption: the molecular pathogenesis of ANKL (Supplementary Fig. 1, Supplementary Table 1, Supplementary Data 1, **2**)  Supplementary Data 2
Genes (38): AFG2A, AMIGO1, ANKRD31, ANKRD35, ARID2, ASCL4, BPTF, COLQ, DOCK4, ELAPOR2, ESRRG, F5, FCHSD1, FIP1L1, KLHL12, MMP9, NABP2, NAV2, NLRP5, NOP16, NOTCH3, PABPC5, PLEC, RFX5, SIRPG, SKA3, SLC12A6, SLC2A6, SORBS2, STX1A, TASOR2, TPTE, USP32, ZNF334, ZNF608, ZNF683, ZNF714, ZNF732

Column: 41467_2018_3987_MOESM5_ESM.xlsx-ANKL8-Gene
Caption: the molecular pathogenesis of ANKL (Supplementary Fig. 1, Supplementary Table 1, Supplementary Data 1, **2**)  Supplementary Data 2
Genes (63): ABHD14A, ADGRL3, ADRB3, ANKS4B, APP, BCOR, BHLHE41, BRAF, CBX4, CLIC3, CNTN1, CNTNAP4, COL16A1, COL22A1, CTTN, DDX59, DISP3, DNAH3, ERAP2, FAM174B, FAT1, FBN1, FBXO11, FSIP2, GJA1, HMCN1, INTS10, KDM2B, KIF1A, KRT83, KRT85, MAP3K6, MCF2L2, MMP27, MN1, MORC1, MSN, MTA2, NIPBL, NOS1, OR2A5, PDE8A, PHYH, PLPP4, POT1, PRSS1, PSMD6, PYGM, SCAF4, SLC30A1, STAT3, SUPT20HL2, SYCP1, TAS1R1, TLR5, TMOD1, TNFRSF21, TRANK1, TULP4, USP34, WDFY3, XDH, ZNF653

Column: 41467_2018_3987_MOESM5_ESM.xlsx-ANKL9-Gene
Caption: the molecular pathogenesis of ANKL (Supplementary Fig. 1, Supplementary Table 1, Supplementary Data 1, **2**)  Supplementary Data 2
Genes (98): ABCG8, ABHD17C, ACSM5, ADRB3, AP1G2, ATN1, BPIFB3, BRCA2, CACNA1A, CACNA1C, CADPS, CD2BP2, CDH8, CFAP43, CHD1, CHRD, COL22A1, COL4A3, COL6A1, CREBBP, CTNNB1, DDX3X, DEPTOR, DGKQ, DLC1, DNAH10, DST, EPHA3, FAM135B, FAM184B, FAM227B, FERMT2, FLNC, GALNT11, GATA4, GSTM3, HMCN1, HSPA2, ITGA2, JADE2, KAT6B, KCNH1, KCNT2, KDM2B, KDM5A, KLF13, KRAS, MAD1L1, MAN2C1, MTA3, NAPSA, NAV1, NDST3, NELL1, NIPA2, NLN, NLRP9, OSBPL1A, PAF1, PAX1, PCDH15, PCDH8, PGK2, PITX1, PKHD1L1, PKP2, PLCD1, PPP1R16A, PRICKLE1, PRSS53, PTCHD1, PTPN21, RCL1, RPL10L, RUNX2, SESN1, SIK3, SLC6A12, ST7, STRIP2, TENT5A, THADA, THBS3, TIAM1, TLK1, TLN2, TNXB, TOM1L1, TONSL, TPO, TRMT44, UGGT2, WNK2, ZFHX3, ZNF197, ZNF587, ZNF700, ZSCAN10

Column: 41467_2018_3987_MOESM5_ESM.xlsx-ANKL10-Gene
Caption: the molecular pathogenesis of ANKL (Supplementary Fig. 1, Supplementary Table 1, Supplementary Data 1, **2**)  Supplementary Data 2
Genes (32): ANKRD27, CHD7, CNTNAP1, DACH2, DNAJC30, FAM177B, FBN1, FOXS1, GRM7, HAVCR2, HOXC9, HS6ST3, KIAA1549, KLK2, MSH2, MTUS2, MUC5AC, NANOS1, NAV2, NBEA, OR51G1, POLR3A, RFTN1, RYR3, SELENOS, TAF15, TET2, TTN, UNC79, VANGL1, ZNF714, ZWILCH

Column: 41467_2018_3987_MOESM5_ESM.xlsx-ANKL11-Gene
Caption: the molecular pathogenesis of ANKL (Supplementary Fig. 1, Supplementary Table 1, Supplementary Data 1, **2**)  Supplementary Data 2
Genes (26): AKAP13, ANK2, ANKMY2, AREL1, COL21A1, CPD, CYP17A1, DHRS7C, DMPK, DNAH17, FAM13A, FOXP2, GTF3C3, HIRIP3, KCNC2, KLHL17, KRT12, NAA35, NFIX, NINL, RBM20, RIC1, SPG11, STAT3, TTPAL, UNC5C

Column: 41467_2018_3987_MOESM5_ESM.xlsx-ANKL12-Gene
Caption: the molecular pathogenesis of ANKL (Supplementary Fig. 1, Supplementary Table 1, Supplementary Data 1, **2**)  Supplementary Data 2
Genes (96): A4GNT, ABCA4, ACY1, AGMO, ALS2CL, ASXL3, BCOR, BMPR1B, CADPS, CCND3, CLDN5, CNOT10, CNTN6, COL24A1, CP, DCN, DLGAP4, DNAH9, DOCK1, DOCK7, DST, EDEM1, FAN1, FAT1, FOXD1, FRMPD4, GRIA1, HK3, HMCN2, HSPG2, IK, IL27RA, IRAK2, ITGA6, ITGAL, ITGB1, JMY, KCNA7, KCNH1, KCNV1, KL, KLHDC8B, KMT2C, KRT33B, LAMC3, LCT, LGR5, LONRF2, LRIG3, LRRIQ4, LYPD5, MINDY3, MUC5B, MYH2, MYH7, NEB, NRDE2, OR5B12, P3H2, PARD3, PAX9, PGAP6, PI4KA, PIWIL1, PLEKHM3, POLR3E, PPFIA2, PPM1D, PRIM1, PRKN, PTPN4, PTPRO, QRICH2, RAPGEF4, RGS3, RIMS1, RIOK1, RUNX2, RYR3, SERPINB7, SERPINI1, SHC3, SIRT2, SMYD1, TEK, TPD52L1, TPH2, UBN1, UNC5A, VEZF1, XIRP2, ZC2HC1B, ZKSCAN2, ZMIZ2, ZNF548, ZRANB1

Column: 41467_2018_3987_MOESM5_ESM.xlsx-ANKL13-Gene
Caption: the molecular pathogenesis of ANKL (Supplementary Fig. 1, Supplementary Table 1, Supplementary Data 1, **2**)  Supplementary Data 2
Genes (24): ATP8B1, ATXN7, BSPRY, COL2A1, COLGALT1, DIPK1A, DYRK1A, FAM227A, HERC1, IRGM, KRT24, NOX3, NSUN2, OLFML2A, PLXNC1, PTPN4, PTPRT, RBBP8NL, ROBO2, SLC30A7, STON2, SUV39H1, TPTE, VCAN

Column: 41467_2018_3987_MOESM5_ESM.xlsx-ANKL14-Gene
Caption: the molecular pathogenesis of ANKL (Supplementary Fig. 1, Supplementary Table 1, Supplementary Data 1, **2**)  Supplementary Data 2
Genes (44): AAAS, AGAP4, AGBL1, AIG1, ANXA4, BROX, C11orf65, CAAP1, CD109, CGNL1, CHD5, CNGA3, COL1A1, COQ9, DDX20, DDX3X, DLG3, DOCK7, GJD3, GRM4, HARS1, HJV, INTS10, ITK, LHX3, LMTK2, LSAMP, MST1, MYB, NECTIN4, NFKB1, OR10A7, POTEF, PUM2, RSPO1, SETD2, SRRM2, TAS1R1, TRUB2, XIRP1, ZNF366, ZNF714, ZNF827, ZSCAN10
